Paper: PMC12699932
Source: Rummagene, which extracts columns of genes from supplementary tables. Genes are given as human symbols even where the study used another organism, and not in the table's order.

Column: 13567_2025_Article_1664.nxml-Table_1-Spec
Genes (5): CD14, CD4, CD5, CD8A, PTPRC
